Paper: PMC6781733
Source: Rummagene, which extracts columns of genes from supplementary tables. Genes are given as human symbols even where the study used another organism, and not in the table's order.

Column: ol-18-05-4691.nxml--Genes
Caption: expression were weak, with no biomarker observed as uniformly associated with PPIA expression level (**Table III**)  Correlation between transcription levels of immune markers and peptidyl-prolyl cis-trans isomerase AKIR3DL1KIR2DS4KIR2DL1KIR3DL2KIR2DL3NCR2CD244FOXP3PDCD1IL10
Genes (10): KIR3DL1, CD244, KIR2DL1, FOXP3, NCR2, KIR2DS4, PDCD1, IL10, KIR3DL2, KIR2DL3
